Paper: PMC10619577
Gene lists read by software from the paper's tables and supplementary files (Rummagene). Names were converted to human gene symbols, whatever the organism studied; row order is not kept.

Column: JCB_202303108_TableS1.xlsx-Sheet1-Unnamed_0
Caption: expression using a Roche LightCycler 480 II system. The primer sequences are listed in **Table S1**  lists primer sequences for qPCR  Click here for additional data file
Genes (6): LAMTOR2, LAMTOR3, LAMTOR4, RRAGA, RRAGC, RRAGD
